Gene lists read by software from the paper's tables and supplementary files (Rummagene). Names were converted to human gene symbols, whatever the organism studied; row order is not kept.

Genes (20): APOD B2M BCAN CSMD3 CST3 CTNND2 DLGAP1 DMD FGF12 FTH1 GRIK2 HS6ST3 ITM2C MARCKSL1 NRG3 PCDH7 RPL13 SCRG1 TSPAN7 ZFPM2
Column: Table_1.xlsx-Table_S19_AD-OPC-Unnamed_11

Genes (58): BAIAP2 BEX1 BEX3 CAMK2A CBLN2 CDH9 CES4A CLSTN2 CRLF3 CUX2 DGKB DNM1 DYNLL1 FAM153A FGF14 FOXP2 FRMD4A GABRG3 GRIA4 HS6ST3 HSP90AA1 IDS IL1RAPL2 JMJD1C KALRN KCTD16 NALF1 NKAIN2 NRG1 NRG3 PDE4D PDE5A PDXDC1 PDZD2 PEBP1 POU6F2 PPP2R1A PRNP PTPRT RALYL RAPH1 RASGRF2 RORB RYR2 SIRPA SLC17A7 SLC35F1 SRSF5 STMN1 STMN2 SYN1 SYN3 TIMP3 TMSB4X TOX TSPYL1 TUBB2A YWHAH
Column: Table_1.xlsx-Table_S20_AD-ExNeu-Unnamed_13

Genes (70): ABTB3 ADARB2 ATRNL1 BEX3 CALN1 CAMK2B CCK CDH13 CHST9 COXFA4 DHFR DOCK10 DPP10 DSCAM ERBB4 ERC2 GAD1 GNAL GRIN1 GRIN2A HPCAL1 HS6ST3 HSP90AA1 ID2 KCNH5 KCNT2 KIAA1217 LAMP5 LIMCH1 LINGO1 LINGO2 LRRC4C MDH1 MYCBP2 NEDD4L NETO1 NFIB NRIP3 NRXN1 NTNG1 NXPH1 OXR1 PCDH11X PDE1A PEBP1 PHYHIP PLXNA4 PMEPA1 PODXL2 PRKG1 PRNP RAB3A RALYL RGS12 RPL15 RTN4 RUNX1T1 SERPINI1 SHISA9 SLIT2 SMYD3 SOX6 SPARCL1 STMN2 SYN1 TMEM132C TMEM132D TRHDE TSPYL1 VWC2
Column: Table_1.xlsx-Table_S21_AD-InNeu-Unnamed_14

Genes (2307): A1BG AAMDC AASS AATF ABHD11 ABHD12 ABHD14B ACAP2 ACAP3 ACAT1 ACER3 ACO2 ACOT7 ACP1 ACP2 ACSL3 ACTB ACTL6A ACTN1 ACTR10 ACTR3 ACYP2 ADAM17 ADAM9 ADGRG1 ADGRL3 ADI1 ADISSP ADM ADNP ADO ADORA3 AEBP2 AFF1 AFF4 AFG3L2 AGAP3 AGFG1 AGGF1 AGL AGO2 AGO4 AGPAT5 AGPS AIDA AIG1 AIMP1 AIP AK1 AK3 AKAP13 AKNA AKR7A2 AKT3 AKTIP ALCAM ALDH3A2 ALDH6A1 ALDH9A1 ALDOC ALKBH2 ALKBH4 AMER2 AMFR AMZ2 ANAPC11 ANAPC7 ANK2 ANKRD12 ANKRD26 ANKRD36 ANKRD40 ANKRD54 ANKS3 ANKZF1 ANO6 ANTXR1 ANXA2 AOAH AP2M1 AP2S1 AP3M1 AP3S1 APBB1 APC APEX1 APH1B APLP1 APLP2 APMAP APOE APPL1 AQP1 AQP4 ARB2A ARF1 ARF3 ARF4 ARFGAP1 ARFGAP3 ARFIP1 ARHGAP12 ARHGAP15 ARHGAP5 ARHGAP6 ARHGEF26 ARID1A ARID5B ARL13B ARL2BP ARL4C ARL5B ARMC8 ARMCX1 ARMCX3 ARMCX6 ARPC4 ARPC5 ASAH1 ASCL1 ASF1A ASH1L ASIC4 ATAD2B ATCAY ATF2 ATF4 ATF5 ATF6 ATF7IP ATG10 ATG101 ATG12 ATG16L2 ATG3 ATG4C ATIC ATN1 ATP11A ATP13A1 ATP1A1 ATP1B1 ATP1B2 ATP2A2 ATP2C1 ATP5F1A ATP5F1B ATP5F1C ATP5F1D ATP5F1E ATP5IF1 ATP5MC2 ATP5MC3 ATP5MF ATP5MG ATP5MJ ATP5MK ATP5PB ATP5PF ATP6AP1 ATP6V0E1 ATP6V1C1 ATP6V1D ATP6V1E1 ATP6V1F ATP6V1G1 ATP9B ATPAF2 ATRX ATXN10 AURKAIP1 AXL AZIN1 B2M B3GAT2 B3GNT5 B4GALT3 B4GAT1 BAALC BAG1 BAG5 BAMBI BANF1 BARD1 BASP1 BAZ1B BBIP1 BBLN BBX BCKDK BCL6 BCL7A BDP1 BECN1 BET1 BEX1 BEX2 BEX3 BHLHE40 BHLHE41 BICD1 BICD2 BIN1 BIRC2 BLM BLOC1S1 BLVRB BMI1 BMS1 BNIP3 BNIP3L BOP1 BPHL BRAF BRAT1 BRIX1 BRK1 BTF3 BTF3L4 BTN3A2 BUB3 C11orf96 C15orf40 C18orf21 C1D C1QBP C1orf122 C1orf198 C1orf52 C2orf69 C3 C3orf62 C5AR1 C5orf15 C6orf62 C8orf82 C9orf78 CA11 CAB39 CACYBP CALD1 CALM1 CALM2 CAMK1D CAMK2D CAMK2G CAMK2N1 CAMLG CAMTA1 CANX CAPNS1 CAPZB CARD19 CASK CASP4 CBFB CBX1 CBX3 CBX5 CBY1 CCDC106 CCDC124 CCDC137 CCDC144A CCDC47 CCDC85B CCDC88A CCDC90B CCDC93 CCM2 CCNB1IP1 CCND1 CCND2 CCNG2 CCNL2 CCNT2 CCNY CCSER2 CCT7 CCZ1 CD163 CD2BP2 CD320 CD37 CD44 CD53 CD63 CD68 CD82 CD83 CD9 CD99 CDC14B CDC26 CDC40 CDC42 CDC42BPB CDC42EP1 CDC42EP3 CDC42EP4 CDC42SE2 CDC50A CDC73 CDK12 CDK2AP1 CDK4 CDK5RAP2 CDKN1A CDKN1B CDKN2C CDKN2D CDO1 CDS2 CDV3 CDYL CEBPD CENPC CENPQ CENPV CEP15 CEP170 CEP350 CEP41 CEP63 CEPT1 CERK CERS4 CETN2 CFD CFDP1 CFL2 CFLAR CHCHD1 CHCHD2 CHCHD6 CHCHD7 CHD4 CHD7 CHERP CHI3L1 CHKA CHL1 CHM CHMP1B CHMP2A CHMP2B CHMP3 CHMP4A CHMP4B CHMP5 CHMP7 CHORDC1 CHRAC1 CHST11 CHST12 CHTF8 CHTOP CHURC1 CIRBP CISD3 CIZ1 CKAP4 CKS2 CLASP1 CLEC7A CLIC1 CLIP1 CLIP3 CLN5 CLNS1A CLPP CLTC CLU CMC2 CMTM7 CNBP CNN3 CNOT1 CNOT4 CNOT7 CNOT8 CNOT9 CNRIP1 CNTN1 COA3 COA5 COA6 COL9A2 COLGALT1 COMMD2 COMT COPA COPRS COPS4 COPS5 COPS7A COPS9 COPZ1 COQ5 CORO1B COX11 COX14 COX19 COX4I1 COX5A COX5B COX6A1 COX6B1 COX6C COX7A1 COX7B COX7C COX8A COXFA4 CPE CPQ CPSF3 CPSF6 CPSF7 CPVL CREB3L2 CREB5 CREBBP CREBRF CREG1 CRKL CRLF3 CRYAB CRYZL1 CSDE1 CSE1L CSGALNACT1 CSKMT CSNK1A1 CSNK1D CSNK1E CSNK1G2 CSPG5 CSRP1 CST3 CSTB CTBS CTDNEP1 CTNNBIP1 CTNNBL1 CTNND2 CTSC CTSL CTSO CTTN CTTNBP2NL CUEDC2 CUL1 CUL2 CWC25 CWF19L2 CX3CR1 CXADR CXCL8 CXCR4 CXXC5 CXorf38 CYB5R1 CYBB CYBC1 CYBRD1 CYC1 CYCS CYFIP1 CYP20A1 CYRIB CYTIP D2HGDH DAB2 DAD1 DALRD3 DAP3 DARS1 DAXX DAZAP2 DBI DBP DCAF12 DCLK1 DCLK2 DCP1A DCTN1 DCTN4 DCTPP1 DCXR DDIT3 DDIT4 DDOST DDR1 DDT DDX21 DDX24 DDX39A DDX3X DDX49 DDX5 DDX54 DDX56 DDX6 DECR1 DEK DEMA1 DENND2B DENND4B DGCR6L DGKZ DHRS3 DHX36 DHX9 DKK3 DLD DLG1 DLL3 DMAP1 DNAJB11 DNAJB9 DNAJC13 DNAJC2 DNAJC21 DNAJC5 DNAJC7 DNAJC9 DNASE2 DNM1L DNM2 DNMT3A DNTTIP1 DNTTIP2 DOCK11 DOK1 DPH3 DPH7 DPM1 DPYD DPYSL3 DRAP1 DSEL DST DSTN DTNA DUS1L DUSP1 DUSP12 DUSP23 DUSP3 DUSP6 DUT DVL3 DYNC1H1 DYNLL1 DYNLL2 DYRK4 DZIP3 EBNA1BP2 EBP ECHDC1 EDEM3 EDNRB EEA1 EED EEF1A1 EEF1B2 EEF2 EFCAB14 EFR3A EGFR EGR1 EHBP1L1 EHMT2 EI24 EID1 EIF1B EIF2AK2 EIF2B4 EIF2B5 EIF2S2 EIF3D EIF3E EIF3I EIF3J EIF3K EIF3L EIF4A3 EIF4B EIF4E EIF5 EIF5A ELAC2 ELAVL4 ELF1 ELOB ELOVL1 EMC2 EMC6 EMC8 EMG1 EMP3 ENC1 ENDOG ENHO ENO1 ENO2 ENOSF1 ENSA EP300 EPB41L2 EPC2 EPN2 EPSTI1 ERBIN ERCC1 ERH ERICH1 ERO1A ERP29 ESD ESF1 ETFRF1 ETHE1 ETV1 ETV5 EVI2A EVL EXOC1 EXOC3 EXOC5 EXOC7 EXOG EXOSC1 EXOSC4 EXOSC6 EZR F3 FABP7 FADS1 FADS2 FADS3 FAF2 FAHD1 FAIM2 FAM107A FAM120A FAM13B FAM171B FAM204A FAM221A FAM228B FAM229B FAM234A FAM3C FAM50A FAM76B FAM89B FANCL FARP1 FARP2 FAU FBP1 FBXL3 FBXO11 FBXO32 FBXO44 FBXW2 FCGRT FDPS FEM1A FEM1C FERMT2 FEZ1 FGFR1 FHIT FHL1 FIBP FIGN FIP1L1 FIS1 FLCN FLII FLNA FN1 FNBP1 FNBP4 FNIP1 FOSL2 FOXK1 FOXO3 FOXP1 FPR1 FSCN1 FTH1 FTL FUBP1 FUCA1 FUZ FXR1 FXYD6 FYB1 FYN FYRD1 G0S2 G3BP1 GABARAP GABARAPL2 GADD45A GADD45B GADD45G GALNT11 GAMT GANAB GAP43 GAR1 GAS7 GBP2 GCA GCSH GDE1 GFAP GFUS GGA2 GGCT GGCX GHITM GIGYF1 GIGYF2 GIMAP4 GJA1 GK GLCCI1 GLG1 GLIPR1 GLMP GLO1 GLRX2 GLT8D1 GLUL GMFG GMNN GNAI1 GNB2 GNB4 GNG2 GNG5 GNPDA1 GOLGA3 GOLGA5 GOLIM4 GOLPH3 GOSR2 GOT2 GPAT4 GPATCH8 GPBP1L1 GPM6B GPR137 GPR137B GPR65 GPX1 GPX4 GRAMD2B GRHPR GRIA3 GRSF1 GSAP GSK3B GSN GSPT2 GSTK1 GSTM2 GSTP1 GTF2A2 GTF2H2 GTF2I GTPBP4 GYG1 H1-10 H2AZ2 H3-3A HACD2 HACD3 HACD4 HADHB HAGH HAMP HBA2 HBEGF HBS1L HCCS HCLS1 HDAC2 HDAC6 HDGF HDLBP HEBP2 HECTD1 HELZ HERC4 HERPUD2 HES1 HES4 HEXA HEY1 HIBADH HIBCH HIGD1A HINT1 HIP1 HIVEP3 HK2 HLA-A HLA-B HLA-C HLA-DPA1 HLA-DPB1 HLA-DQB1 HLTF HMGA1 HMGB1 HMGB2 HMGCS1 HMGN2 HMGN3 HMGXB3 HMGXB4 HMOX1 HNMT HNRNPA2B1 HNRNPA3 HNRNPC HNRNPD HNRNPDL HNRNPF HNRNPH3 HNRNPK HNRNPM HNRNPUL2 HOOK2 HOOK3 HOPX HP1BP3 HPCAL1 HPS3 HSBP1 HSCB HSD17B14 HSF1 HSP90AA1 HSP90AB1 HSPA13 HSPA1B HSPA5 HSPA6 HSPA8 HSPA9 HSPD1 HTRA1 HTRA2 HYAL2 IAH1 ID1 ID2 ID3 ID4 IDH2 IDH3G IDNK IER3 IER5 IFFO1 IFI16 IFI30 IFI35 IFI44L IFIT1 IFIT2 IFIT3 IFITM2 IFITM3 IFRD1 IFRD2 IFT22 IFT38 IFT57 IFTAP IGFBP2 IGFBP7 IK IKBKB IL10RA IL1B IL6ST IMP3 IMPA1 ING1 ING5 INIP INO80D INPP5D INPPL1 INSIG1 INSR INTS10 INTS6 IP6K1 IPO7 IQCB1 IQGAP1 IQSEC1 IRF1 IRF3 ISCA1 ISCA2 ISG20 ISG20L2 IST1 ITCH ITGAX ITGB1BP1 ITGB3BP ITGB8 ITM2B ITM2C ITPKB ITPRIPL2 IWS1 JAK2 JAKMIP2 JARID2 JOSD1 JOSD2 JUNB KANK1 KAT7 KATNA1 KCMF1 KCNIP1 KDELR1 KDM1A KDM3A KDM3B KDM4B KDM5A KHDC4 KHDRBS3 KHSRP KIAA1143 KIAA1191 KIF13B KIF1A KIF1B KIF20B KIF21A KIF5B KIF9 KIFBP KIN KLF10 KLF13 KLF4 KLF6 KLHDC2 KLHDC3 KLHL24 KLHL8 KMT2E KMT5A KMT5B KPNA2 KPNA3 KPNA6 KPNB1 KRCC1 KRR1 KRT10 KXD1 LAIR1 LAMA4 LAMP2 LAMTOR1 LAMTOR2 LAMTOR3 LAMTOR4 LAP3 LARP4 LASP1 LBH LBR LDHB LDLRAD3 LDOC1 LENG8 LEPROT LETM1 LHFPL6 LIFR LIPA LMAN1 LMAN2 LMNB1 LONP2 LPAR6 LPCAT2 LPIN2 LPP LRP1 LRP6 LRRC4C LRRC58 LRRC59 LRRC8A LRRFIP1 LRRFIP2 LRRK2 LRRN3 LSM3 LST1 LTA4H LTAP1 LUZP1 LUZP2 LY6H LY86 LYL1 LYPLA2 LYPLAL1 LYRM7 LYSMD2 M6PR MACROH2A1 MAF MAFB MAFF MAFG MAGED2 MAGEF1 MAGEH1 MAGI1 MAGT1 MALSU1 MALT1 MAN2A1 MAP1B MAP2 MAP2K2 MAP2K3 MAP2K7 MAP3K13 MAP4 MAP7D1 MAP9 MAPK10 MAPK8 MAPKAPK5 MAPRE2 MAPRE3 MARCKS MAT2B MAX MBD2 MBD3 MBD4 MBNL1 MBTPS1 MCL1 MCPH1 MCUR1 MDM4 MEA1 MECP2 MED13L MED29 MED6 MEF2A MEF2C MESD MEST METRN METTL16 METTL17 METTL23 METTL5 METTL9 MFAP1 MFSD12 MGA MGAT4A MGLL MGST1 MGST3 MIB1 MICOS10 MICU3 MIER1 MIF4GD MILR1 MINDY2 MITD1 MKLN1 MLEC MLF1 MLH1 MLLT11 MLST8 MLX MMD MMGT1 MMP14 MOB2 MON1B MORF4L1 MORF4L2 MORN2 MPDU1 MPG MPPE1 MPST MPV17 MPZL1 MR1 MRC2 MRFAP1 MRPL10 MRPL12 MRPL15 MRPL16 MRPL18 MRPL2 MRPL20 MRPL27 MRPL32 MRPL33 MRPL34 MRPL35 MRPL36 MRPL40 MRPL41 MRPL42 MRPL43 MRPL47 MRPL51 MRPL52 MRPL54 MRPS16 MRPS17 MRPS21 MRPS23 MRPS25 MRPS28 MRPS30 MRPS9 MS4A6A MSH3 MSL1 MSN MSRB2 MT-ATP6 MT-CO1 MT-CO2 MT-CO3 MT-CYB MT-ND1 MT-ND2 MT-ND3 MT-ND4 MT-ND4L MT-ND5 MT-ND6 MT1E MT1F MT1M MT3 MTCL2 MTPN MTREX MVP MX1 MYCBP2 MYD88 MYH10 MYH9 MYL12B MYL6 MYLIP MZT2B NAA15 NAA35 NAA38 NAAA NACA NAGK NAMPT NAP1L1 NAPA NAPRT NAV2 NBN NBR1 NCAM2 NCF2 NCOA3 NDE1 NDFIP1 NDN NDRG2 NDRG3 NDUFA12 NDUFA13 NDUFA2 NDUFA3 NDUFA5 NDUFA7 NDUFA8 NDUFB1 NDUFB10 NDUFB11 NDUFB2 NDUFB3 NDUFB4 NDUFB9 NDUFC1 NDUFC2 NDUFS2 NDUFS3 NDUFS4 NDUFS5 NDUFS8 NDUFV1 NECAP1 NEDD8 NELFB NELFE NES NEU1 NEU4 NF1 NF2 NFATC3 NFIA NFIX NFKB1 NFKBIA NFKBIB NFKBIL1 NFU1 NGDN NHSL1 NIN NIP7 NIPBL NIT2 NKAIN3 NKAIN4 NMD3 NME1 NNAT NOB1 NOC2L NOL11 NOL8 NOTCH1 NOVA1 NPAT NPC2 NPM1 NPM3 NPTN NR2F1 NR4A1 NRBF2 NRCAM NRDE2 NREP NRN1 NSA2 NSD3 NSMCE1 NSMCE2 NSMF NSUN6 NTAN1 NTMT1 NTRK2 NTRK3 NUB1 NUCB1 NUCB2 NUCKS1 NUCLEOLIN NUDC NUDT16 NUDT21 NUDT4 NUFIP2 NUMB NUP107 NUP160 NUP50 NUP62 NUP93 NUP98 NUTF2 NVL NXT1 OAS1 OAT OAZ1 OCIAD1 OCIAD2 OFD1 OGFR OGFRL1 OGT OLFM2 OLFML3 OLIG1 OLIG2 ORAI3 ORC4 OSBPL11 OSBPL8 OSBPL9 OSTC OTUD1 OTUD5 OTUD6B OXCT1 OXLD1 P2RX4 P4HA1 PABPC1 PACC1 PACSIN2 PAFAH1B1 PAFAH1B3 PAK2 PAN3 PANK2 PAPOLA PAQR6 PARK7 PARVG PBRM1 PBX2 PBXIP1 PCBD1 PCCB PCED1A PCGF2 PCGF5 PCNA PCSK1N PCYT1A PDCD2 PDCD6 PDE4B PDGFA PDHB PDHX PDIA3 PDIA4 PDIA6 PDK2 PDLIM5 PDLIM7 PDPN PDRG1 PDXK PDZD11 PEA15 PEBP1 PEF1 PEG10 PELI1 PELP1 PEPD PET100 PEX39 PFDN4 PFKFB3 PFN1 PFN2 PGGT1B PGM2L1 PGRMC2 PHACTR4 PHB1 PHF14 PHF20 PHF23 PHF3 PHF5A PHKB PHLDB1 PHTF2 PHYHIPL PI4KB PIAS2 PIBF1 PIGP PIGX PIK3R1 PIKFYVE PIM3 PIN1 PIN4 PINK1 PIP4K2A PIP4K2B PIP4P2 PITHD1 PJA1 PKD2 PKIG PKN2 PLA2G15 PLAAT4 PLEC PLEKHA5 PLEKHB1 PLEKHJ1 PLIN2 PLIN3 PLK3 PLP2 PLPBP PLPP5 PLRG1 PLSCR1 PLTP PLXNB2 PLXNC1 PML PMS1 PNP PNPT1 POGZ POLDIP3 POLE3 POLR1D POLR2B POLR2D POLR2I POLR2J POLR2J3 POLR2K POLR2L POLR3GL POLR3K PON2 POP4 POP5 POP7 PPA2 PPDPF PPFIA1 PPIA PPIB PPIG PPIL1 PPIL2 PPIL4 PPM1K PPME1 PPP1R11 PPP1R12A PPP1R7 PPP2CA PPP2CB PPP2R2B PPP2R2D PPP2R3C PPP2R5C PPP3CA PPP4C PPP4R2 PPP4R3B PPP5C PPP6C PPP6R1 PQBP1 PRDM1 PRDX1 PRDX2 PRDX4 PRDX5 PRDX6 PREB PRELID1 PRELID3B PREPL PREX1 PRKACA PRKAG2 PRKAR1B PRKCSH PRKDC PRKX PRMT9 PROX1 PRPF18 PRPF3 PRPF38A PRPF40A PRPF6 PRPS1 PRPSAP2 PRRC2B PRRC2C PRRX1 PRUNE2 PSAP PSENEN PSMA5 PSMA6 PSMB4 PSMB5 PSMB6 PSMB8 PSMC2 PSMC3 PSMD1 PSMD14 PSMD4 PSMD6 PSMD8 PSMD9 PSME3IP1 PSME4 PSPC1 PTBP3 PTCD3 PTEN PTGES3 PTGR1 PTGS1 PTN PTOV1 PTP4A2 PTPN11 PTPN6 PTPRE PTPRJ PTPRN2 PTPRS PTPRZ1 PTRHD1 PTTG1IP PURA PUS7L PWWP2A PXDC1 PXK PYGL PYM1 PYURF QKI QSER1 RAB10 RAB13 RAB22A RAB28 RAB29 RAB2A RAB31 RAB32 RAB35 RAB3GAP1 RAB3IP RAB5C RAB5IF RAB7A RAB9A RABGAP1L RAC1 RAC2 RACK1 RAD21 RAF1 RALBP1 RALGAPA1 RALGAPA2 RALY RAMP1 RAN RAP1A RAP2B RAP2C RARS2 RASA1 RASD1 RASGEF1B RASSF4 RBBP4 RBM12 RBM15B RBM17 RBM22 RBM25 RBM33 RBM4B RBM5 RBMX RBMXL1 RBPJ RBX1 RCAN1 RCBTB2 RCSD1 RDX REEP4 REL RELT RENBP RETREG2 REV3L REX1BD RFK RFX1 RFX4 RFXANK RGL2 RGS19 RHBDD2 RHBDF2 RHOA RHOBTB3 RHOT1 RIC8A RICTOR RIDA RILPL2 RIMKLB RIN2 RIN3 RING1 RIOK3 RIT1 RLF RMDN1 RMDN3 RNASEH2A RNASEH2B RNASEK RNF113A RNF126 RNF14 RNF145 RNF187 RNF213 RNF24 RNF34 RNF4 RNH1 RNPEP RNPEPL1 RNPS1 ROMO1 RPA1 RPA3 RPGR RPIA RPL10 RPL10A RPL11 RPL13 RPL13A RPL14 RPL15 RPL17 RPL18 RPL18A RPL19 RPL21 RPL22 RPL23 RPL23A RPL26 RPL27 RPL27A RPL28 RPL29 RPL3 RPL30 RPL31 RPL32 RPL34 RPL35 RPL35A RPL36 RPL36A RPL36AL RPL37 RPL37A RPL38 RPL39 RPL4 RPL41 RPL6 RPL7 RPL7A RPL8 RPL9 RPLP1 RPLP2 RPP30 RPP38 RPS10 RPS11 RPS12 RPS13 RPS14 RPS15 RPS15A RPS16 RPS17 RPS18 RPS19 RPS2 RPS20 RPS21 RPS23 RPS24 RPS25 RPS26 RPS27 RPS27A RPS27L RPS29 RPS3 RPS3A RPS4X RPS5 RPS6 RPS6KA3 RPS6KA5 RPS7 RPS8 RPS9 RPSA RRM1 RRP15 RRP7A RSRC1 RSRC2 RSU1 RTCA RTN1 RTN4 RUBCN RUFY2 RUFY3 RWDD1 RWDD4 S100A1 S100A13 S100A6 S100B S100PBP SACM1L SACS SAE1 SAMD4A SAMD8 SAMD9 SAMHD1 SAR1A SARAF SAT1 SAT2 SAV1 SC5D SCAF4 SCAND1 SCARB2 SCG5 SCIMP SCIN SCN3A SCOC SCRG1 SCYL1 SDE2 SDF2L1 SDHA SDR39U1 SEC14L1 SEC22B SEC23B SEC62 SEL1L SELENOH SELENOK SELENOM SELENOS SELENOW SENP7 SERBP1 SERF2 SERINC5 SERP2 SERPINA1 SERPINB1 SERPINE1 SERPINE2 SESN1 SESN3 SET SETD7 SEZ6L SF1 SF3A2 SF3B5 SF3B6 SFT2D2 SFXN4 SGCB SGCE SGTA SH2B3 SH3GLB2 SH3YL1 SHFL SHISA4 SIAH2 SIGLEC8 SIK3 SIN3A SIN3B SIPA1L1 SIPA1L2 SIRPA SKIC8 SKP1 SLA SLC15A4 SLC16A3 SLC1A2 SLC20A1 SLC25A11 SLC25A13 SLC25A26 SLC25A3 SLC25A33 SLC25A4 SLC25A5 SLC25A6 SLC2A3 SLC35F1 SLC35F5 SLC35F6 SLC36A4 SLC3A2 SLC67A1 SLC75A1 SLC9A9 SLIRP SLK SMARCA1 SMARCA2 SMARCA5 SMARCAD1 SMC2 SMC4 SMDT1 SMG6 SMIM10L1 SMIM14 SMIM19 SMIM30 SMIM7 SMIM8 SNAPC5 SND1 SNRNP70 SNRPD2 SNRPE SNRPG SNRPN SNW1 SNX19 SNX22 SNX29 SNX3 SNX5 SNX6 SOBP SOCS3 SOCS6 SOD1 SOD2 SORBS1 SORL1 SOX2 SOX6 SOX9 SP110 SPARC SPARCL1 SPAST SPATA20 SPATS2L SPCS3 SPECC1 SPG11 SPIN1 SPOP SPPL2A SPPL3 SPRY1 SPRYD7 SPTAN1 SPTSSA SPTY2D1 SRA1 SRI SRP14 SRP19 SRP72 SRP9 SRPK2 SRRM1 SRRM2 SRSF10 SRSF3 SRSF4 SRSF9 SSB SSBP1 SSNA1 SSR4 ST13 STAM2 STAU1 STAU2 STK10 STK24 STMN1 STMN2 STMN4 STOM STOML2 STRAP STX10 STX11 STX17 STX2 STX7 SUB1 SUCLA2 SUDS3 SUGT1 SUMO2 SUMO3 SUN1 SUN2 SUPT5H SUPT7L SURF4 SURF6 SUZ12 SVIP SYAP1 SYMPK SYNC SYNE2 SYNGR2 SYNJ2BP SYP SYPL1 SYT11 SZRD1 TAF12 TAF13 TAF15 TAF1D TAF9B TALDO1 TANK TAP1 TARS1 TATDN1 TAX1BP3 TBC1D1 TBC1D9B TBCC TBPL1 TBXAS1 TCEA1 TCEA2 TCEAL1 TCEAL2 TCEAL3 TCEAL4 TCEAL7 TCEAL9 TCERG1 TCF12 TCF7L2 TDP2 TECR TEX30 TF TFPT TGFBI TGIF1 THAP2 THAP7 THEMIS2 THOC1 THOC6 THSD7A THTPA THUMPD2 THY1 TIAM1 TIGAR TIMM10B TIMM17A TIMM50 TIMP1 TIMP3 TIMP4 TIPRL TJP1 TKT TLN1 TM2D1 TM2D3 TM6SF1 TM7SF2 TM9SF4 TMA7 TMBIM1 TMBIM6 TMC6 TMCC1 TMCO1 TMED10 TMED2 TMED3 TMED9 TMEM106B TMEM106C TMEM109 TMEM120A TMEM127 TMEM134 TMEM138 TMEM14A TMEM14C TMEM156 TMEM165 TMEM170A TMEM175 TMEM176A TMEM176B TMEM179B TMEM18 TMEM219 TMEM230 TMEM243 TMEM256 TMEM50A TMIGD3 TMSB10 TMSB4X TMT1A TMUB2 TMX3 TNFRSF1B TNFSF10 TNFSF12 TNIP1 TNK2 TNR TNRC6A TOB1 TOB2 TOMM7 TOP1 TOR1AIP2 TP53BP2 TPCN1 TPD52L2 TPM3 TPM4 TPMT TPPP3 TPR TPRKB TPT1 TRAF4 TRAK1 TRAM1 TRAPPC1 TRAPPC3 TRIB1 TRIM13 TRIM27 TRIM38 TRIM44 TRIM8 TRIP6 TRMT1 TRMT11 TRMT112 TRNT1 TRPS1 TRPT1 TSC22D1 TSC22D3 TSC22D4 TSLIG1 TSLIG3B TSNAX TSPAN13 TSPAN14 TSPO TSPYL1 TSPYL2 TSR3 TSSC4 TTC17 TTC9C TTYH1 TTYH3 TUBA1A TUBA1C TUBB TUBB2A TUBB2B TUBB4B TUBGCP2 TUFM TUT4 TUT7 TWF2 TXNDC12 TXNDC15 TYW3 U2SURP UBA2 UBA52 UBAP2L UBB UBE2A UBE2D1 UBE2D4 UBE2H UBE2L6 UBE2Q2 UBE2R2 UBE2V2 UBE2W UBE3A UBE4A UBL3 UBL4A UBL7 UBLCP1 UBQLN1 UBXN2A UBXN4 UBXN6 UCHL1 UCHL5 UGT8 UHMK1 ULK3 UPF3A UPF3B UQCC4 UQCC5 UQCR10 UQCR11 UQCRB UQCRFS1 UQCRQ URI1 USF2 USP14 USP22 USP24 USP3 USP33 USP34 USP36 USP47 USP7 UTP18 UTP23 UXS1 VAMP2 VAMP5 VAPA VAT1 VBP1 VCAN VCF1 VCF2 VCPIP1 VDAC3 VEGFA VGLL4 VPS13D VPS26A VPS28 VPS29 VPS53 VPS72 VTI1B VXN WAS WASF3 WASHC4 WBP11 WBP2 WDFY2 WDFY3 WDR18 WDR41 WDR45B WDR70 WDR73 WDR74 WDR77 WDR82 WHAMM WIPF1 WIPI2 WNT5A WSB1 WSCD1 WTAP XBP1 XPC XRCC4 XRCC6 XRRA1 XTBD1 YAF2 YBX1 YBX3 YIPF3 YIPF4 YIPF5 YIPF6 YME1L1 YPEL3 YTHDF3 YWHAB YWHAE ZBTB10 ZBTB11 ZBTB38 ZBTB7A ZC2HC1A ZC3H11A ZC3H15 ZC3H7A ZC3H8 ZDHHC2 ZDHHC3 ZEB2 ZFAND2B ZFP36L1 ZFR ZFYVE16 ZFYVE21 ZKSCAN1 ZMAT1 ZMPSTE24 ZNF117 ZNF143 ZNF207 ZNF226 ZNF24 ZNF267 ZNF277 ZNF3 ZNF326 ZNF331 ZNF33A ZNF397 ZNF428 ZNF43 ZNF493 ZNF580 ZNF593 ZNF622 ZNF652 ZNF7 ZNF704 ZNF706 ZNF711 ZNF821 ZNF90 ZNF91 ZRSR2 ZSCAN18 ZSWIM6 ZYG11B ZZZ3
Column: Table_1.xlsx-Table_S22_GBM-Ast-Table_S22_The_hdWGCNA_subnetwork_of_GBM_Astrocytes; Table_1.xlsx-Table_S22_GBM-Ast-Unnamed_1

Genes (79): ADGRL3 AK1 AKTIP APOE AQP4 ARL2BP BET1 BEX1 BIRC2 BPHL CDO1 CHMP1B CNOT9 CPE CPVL CSRP1 CST3 CUEDC2 CXorf38 DALRD3 DBI DDIT4 DENND2B DOK1 EMP3 ETFRF1 ETV1 FABP7 FAHD1 GFAP HNRNPC HSP90AA1 HTRA2 ID1 ID3 IDNK IFT22 IFT57 IGFBP2 KCNIP1 KIF9 LAMA4 LPCAT2 LRRN3 MAP9 MGST1 MRPS9 NFKBIL1 NKAIN4 NNAT NSMCE1 NUCKS1 PAFAH1B1 PET100 PLP2 PLTP PON2 PPP1R12A PRELID3B PRRX1 PTN PTPRZ1 REX1BD RPL17 RPL27A S100A6 SPARC TM7SF2 TMEM106B TOB2 TPPP3 TUBB2B TUT4 UQCC5 UQCRB UQCRFS1 USP36 WSCD1 ZNF580
Column: Table_1.xlsx-Table_S22_GBM-Ast-Unnamed_15

Genes (39): APOC1 BCL2A1 CCL20 CTSD CTSL CXCL2 CXCL3 CXCL8 CYSTM1 FCGR3B FPR2 FTH1 G0S2 GCA GPNMB HMOX1 IFITM2 IL1R2 IVNS1ABP LCP2 LGALS1 LITAF MAP1LC3B NAMPT PLIN2 RIPOR2 RPL10 RPL13 RPL32 RPS12 RPS18 RPS19 RPS2 RPS23 RPS4X RPS8 S100A6 S100A8 S100A9
Column: Table_1.xlsx-Table_S23_GBM-Mic-Unnamed_11

Genes (20): ACTB GAPDH MGST3 MIF PDGFRA PTPRZ1 RPL11 RPL13A RPL39 RPL8 RPLP1 RPS15A RPS19 RPS6 S100A1 SCG5 SEC11C SELENOP TMEM59 TUBB2B
Column: Table_1.xlsx-Table_S24_GBM-Oligo-Unnamed_9

Genes (30): BAALC BCAN CRYAB CSPG5 DNER FABP7 FXYD6 GAPDH GFAP MBP OLIG1 PFN1 PLP1 PMP2 PTN RPL15 RPL27A RPL8 RPLP1 RPS15 RPS2 RPS5 RPSA S100B SERPINE2 SPARCL1 TSC22D4 TUBA1A TUBB2B UCHL1
Column: Table_1.xlsx-Table_S25_GBM-Mye-Unnamed_10

Genes (20): BEX3 CFL1 COX6C CPE EDNRB FEZ1 GABARAPL2 GPM6B H3-3A HMGN1 HNRNPK ID4 LIMA1 NTRK2 OLIG2 PCSK1N PTMA TUBA1A TUBB2B YBX1
Column: Table_1.xlsx-Table_S26_GBM-Neo-Unnamed_9

Paper: PMC11865232 (part 3 of 3)
